Gene lists read by software from the paper's tables and supplementary files (Rummagene). Names were converted to human gene symbols, whatever the organism studied; row order is not kept.

Genes (5): MT-CO1, MT-CO3, MT-ND1, MT-ND2, MT-ND5
Column: main.nxml--Gene
Caption: of these genes, along nine (four symmetric, and five asymmetric) systematic nucleotide exchange rules (**Table 3**)  Chimeric peptides from Table 1 with regular part matching proteins translated from known mitogenome-encoded genes. Swinger parts are underlined, gene identity is followed by the position of the ‘normal’ part of the peptide matching the regular translation of the gene in the regular protein. The swinger transformation and the amino acid inserted at stop(s) are also indicated. Peptide parts matching translation according to both nuclear and mitochondrial genetic codes are highlighted: peptide 100 could be translated in the cytosol on the base of RNA transcribed from mitochondrial inserts in the nuclear chromosome (numts), all remaining peptides could not, as at least on part of the peptide is incompatible with translation according to the nuclear genetic code. Analyses (see text) show that there are fewer detected peptides compatible with the nuclear genetic code than expected, and more than expected peptides compatible only with the mitochondrial genetic codeCOX1COX3Cyt BND1ND2ND5

Paper: PMC4942731
